Paper: PMC8714415
Gene lists read by software from the paper's tables and supplementary files (Rummagene). Names were converted to human gene symbols, whatever the organism studied; row order is not kept.

Column: ott-14-5477.nxml--Unnamed_0
Caption: purifying adjustments. CBX7 was related to tumor-associated macrophage (TAM, M1 and M2 macrophage) infiltration (**Table 5**)  The Relationship Between CBX7 and Relate Genes and Markers of Immune Cells in TIMERCorCD8+ T cellCD8BT cell (general)CD3ECD2B cellCD79AMonocyteCD115 (CSF1R)TAMCD68IL10M1 MacrophageIRF5COX2(PTGS2)M2 MacrophageVSIG4MS4A4ANeutrophilsCD11b (ITGAM)CCR7Natural killer cellKIR2DL3KIR2DL4KIR3DL1KIR3DL2KIR3DL3KIR2DS4Dendritic cellHLA-DQB1HLA-DRAHLA-DPA1BDCA-1(CD1C)BDCA-4(NRP1)CD11c(ITGAX)Th1STAT4STAT1IFN-γ(IFNG)TNF-α(TNF)Th2STAT6STAT5AIL13TfhIL21Th17IL17ATregCCR8STAT5BTGFβ (TGFB1)T cell exhaustionCTLA4LAG3TIM-3 (HAVCR2)GZMB
Genes (32): IRF5, CD3E, IL13, STAT6, CTLA4, KIR3DL3, KIR2DS4, HLA-DPA1, STAT5B, IL10, HLA-DQB1, CD79A, STAT5A, LAG3, MS4A4A, CCR7, KIR2DL3, HLA-DRA, CD8B, STIM1, CD2, CD68, VSIG4, KIR3DL1, IL17A, STAT4, IL21, GZMB, KIR2DL4, STAT1, CCR8, KIR3DL2
